Paper: PMC3441572
Gene lists read by software from the paper's tables and supplementary files (Rummagene). Names were converted to human gene symbols, whatever the organism studied; row order is not kept.

Column: pone.0045105.s011.docx-0-Table_S5_List_of_genes_co-targeted_by_at_least_two_miRNAs_1
Caption: at least two miRNAs and 84% of them are regulated by miR 143–145 cluster (**Table S5**)  List of the genes co-targeted by at least two miRNAs.(DOCX)  Click here for additional data file
Genes (70): ADAP1 ADM2 ALDH4A1 AMER1 AMMECR1 ARHGAP26 ATOH8 C1QTNF6 CDK6 CELSR3 CEMIP CEP104 CRTC1 DCAF7 DPY19L4 ERBB3 FGFRL1 FOXK1 GALNT6 GATAD2A GPR180 GRHL2 GSG1L GXYLT1 HK2 IPO9 IQCE LARP1 LARP4 LMNB2 LPCAT1 LRATD2 LRRC14 MAPKAPK3 MCTS1 MYO6 N4BP1 NACC1 NUAK2 PAGR1 PDXK PLAGL2 PLXNA1 PPM1H PRKCE RAB11FIP1 RAB36 RCC2 RER1 RIMS4 SACK1H SAPCD2 SEMA6A SENP5 SLC2A1 SLC46A1 SLC7A1 SLC7A11 SLC7A5 SLC7A6 SMARCD2 SRRM4 TRIM67 TTYH3 UBALD2 USP46 VANGL1 XPO5 ZBTB33 ZNF696

Column: pone.0045105.s013.xlsx-Magia_miR_GE_Agilent-Gene_Symbol
Caption: Anti-correlated miRNA targets (R<−0.4) identified using the MAGIA tool for each of the 4 miRNA platforms and for qRT-PCR data.(XLSX)  Click here for additional data file
Genes (2075): AAR2 AARS2 ABCA3 ABCA5 ABCB8 ABCC1 ABCE1 ABHD12 ABHD17B ABHD2 ABHD4 ABI2 ABLIM1 ABRACL ABTB2 ACACA ACBD3 ACBD7 ACER3 ACTL6A ACTMAP ACVRL1 ADAM33 ADAM9 ADAMTS9 ADAMTSL2 ADAMTSL4 ADAMTSL5 ADAP1 ADAR ADARB1 ADCY9 ADGRE2 ADGRG1 ADGRL1 ADGRV1 ADM2 ADO AEN AFAP1 AGFG1 AGK AGO3 AGPAT2 AGPAT3 AGPAT5 AGRN AGTRAP AHCYL1 AHCYL2 AHR AIF1L AKAP13 AKIRIN2 AKNA AKT1 ALDH4A1 ALG2 ALKAL2 ALKBH4 ALPI ALS2 AMER1 AMMECR1 AMMECR1L ANGPT2 ANKFY1 ANKRD13A ANKRD16 ANKRD26 ANKRD54 ANLN ANO1 ANOS1 AOC3 AP2A2 AP3D1 AP3M2 AP3S2 APCDD1 APMAP APOBR APOL1 APPL2 AQP1 AQP6 ARCN1 ARFGAP1 ARFGAP2 ARFGEF2 ARFGEF3 ARFRP1 ARHGAP18 ARHGAP19 ARHGAP26 ARHGAP32 ARHGAP44 ARHGEF17 ARHGEF19 ARHGEF39 ARHGEF9 ARID2 ARID3A ARK2C ARL3 ARL5B ARL6IP6 ARMC6 ARMH1 ARNT2 ARRDC4 ARSD ASAP3 ASB6 ASCC3 ASCL2 ASF1A ASXL2 ATAD3A ATAT1 ATG13 ATG7 ATG9A ATOH8 ATP1A2 ATP2A3 ATP2B4 ATP6V0A1 ATP6V0A2 ATP6V1B1 ATP6V1B2 ATP7A ATP8B2 ATPAF1 ATRN ATXN2L ATXN7L1 ATXN7L3 AUNIP AVIL AVL9 AXIN2 AZIN1 B3GALT6 B4GALT5 B4GALT6 B4GALT7 BACH1 BAIAP2 BAIAP2L1 BAZ1B BBOF1 BCAR1 BCCIP BCDIN3D BCL11A BCL2 BCL2L1 BCL2L13 BCL2L2 BCL9L BCOR BDKRB2 BDNF BECN1 BEND3 BET1L BFAR BICRA BICRAL BID BMP8B BNC2 BOK BORA BRCA1 BRD4 BRMS1 BTBD3 BTBD7 BTF3L4 BTK BTNL9 C12orf76 C18orf54 C19orf25 C19orf44 C1GALT1 C1QTNF6 C1orf115 C1orf116 C1orf159 C1orf21 C2 C3orf52 C3orf70 CA12 CA13 CAAP1 CABLES1 CACNA1C CACNA1H CACTIN CACYBP CADM3 CALD1 CALM1 CAMK2B CAMK2D CAMK2G CAMKMT CAMTA1 CAMTA2 CAPRIN1 CARHSP1 CARM1 CARNS1 CASP8 CASQ2 CASZ1 CAVIN1 CBFB CBL CBX2 CBX4 CBX6 CBX7 CCDC120 CCDC121 CCDC134 CCDC137 CCDC43 CCDC69 CCDC86 CCDC9B CCND1 CCNE1 CCNE2 CCNF CCNI2 CCNJL CCNL2 CCR7 CD200 CD2AP CD37 CD44 CD6 CD69 CD82 CD96 CD99L2 CDC23 CDC25A CDC25B CDC25C CDC34 CDC42BPA CDC42BPB CDC42EP1 CDC42EP2 CDC42EP4 CDC7 CDCA5 CDH3 CDHR1 CDIP1 CDK12 CDK5R1 CDK6 CDKN1C CDKN2AIP CDKN2B CDR2L CDT1 CELF2 CELF3 CELF6 CELSR3 CEMIP CEMIP2 CENPB CENPN CENPP CEP104 CEP164 CEP20 CEP41 CEP43 CEP85 CERK CERS6 CES3 CFAP410 CFAP44 CFAP69 CFAP74 CFTR CHCHD10 CHD7 CHD9 CHDH CHEK1 CHERP CHMP7 CHORDC1 CHPF CHST1 CHST10 CHST15 CHST3 CHST6 CHST7 CHSY1 CIAPIN1 CLBA1 CLCC1 CLCN7 CLDN1 CLDN12 CLDN2 CLDN23 CLEC16A CLIC5 CLIP1 CLIP4 CLYBL CMBL CMIP CMTM4 CMTR1 CNIH2 CNNM3 CNNM4 CNOT11 CNOT6L COG5 COL11A1 COL18A1 COL5A2 COL5A3 COLGALT1 COXFA4L2 CPD CPEB3 CPED1 CPNE5 CPSF6 CPT2 CR2 CRACD CRAMP1 CRAT CREBRF CREBZF CRNN CRY2 CSNK1E CSPG4 CSPP1 CSRNP1 CSRP1 CTDSP1 CTDSPL CTDSPL2 CTHRC1 CTIF CTSC CTU1 CWH43 CXCL10 CXCL12 CXCL16 CXCR4 CYB561 CYB5B CYB5D1 CYBRD1 CYP4V2 CYTH1 CYTH4 DAAM1 DAAM2 DACH1 DACT1 DACT2 DACT3 DAP DBNDD1 DCAF1 DCAF11 DCAF12 DCAF6 DCAF7 DCANP1 DCLK1 DCLK2 DCLRE1C DCP1A DCTD DCTN5 DCTPP1 DCUN1D3 DCUN1D5 DDA1 DDIT4 DDOST DDX11 DENND1A DENND3 DENND5B DFFB DHCR7 DHDDS DHTKD1 DHX40 DIABLO DIAPH1 DIAPH2 DIO2 DIO3 DIP2A DIP2B DLC1 DLG3 DLGAP4 DMKN DMXL2 DNAAF10 DNAAF9 DNAJA3 DNAJB1 DNAJB12 DNAJB2 DNAJB5 DNAJC11 DNAJC14 DNAJC16 DNAJC18 DNAJC25-GNG10 DNAJC3 DNAJC5 DNAL1 DNASE1L1 DNM3 DNMT3A DNMT3B DOHH DOK4 DOK7 DPH6 DPP4 DPP9 DPY19L1 DPY19L3 DPY19L4 DPYSL3 DRAM1 DRC4 DTX3L DUSP18 DUSP19 DUSP3 DUSP5 DUSP8 DVL1 DYNAP DYNLT3 E2F3 E2F5 E2F6 E2F7 EAF1 EBF1 EBF3 ECE2 EDAR EDNRA EEA1 EEF1AKMT3 EEIG1 EEPD1 EFCAB14 EFNA1 EFTUD2 EGR3 EHD1 EHD4 EIF2AK1 EIF2B2 EIF2S1 EIF3B EIF4EBP2 ELK1 ELL ELL2 ELMOD2 ELOVL4 ELP5 EMC4 EMC8 EMILIN2 EML4 ENAH ENGASE ENSA ENTPD1 ENTR1 EOMES EPB41 EPB41L1 EPB41L5 EPDR1 EPHA1 EPHA2 EPHB2 EPHB3 EPHB4 EPS15 EPSTI1 ERBB3 ERF ERMP1 ERO1A ERP44 ESAM ESCO1 ESYT2 ETS2 ETV4 EVC EVI5 EVI5L EXD2 EXOC4 EXOC5 EXOC7 EXOSC4 EXOSC6 F11R F13A1 F2RL2 F2RL3 FA2H FAABTP FADS1 FAHD1 FAM107A FAM107B FAM111A FAM117B FAM131A FAM131B FAM135A FAM163A FAM167A FAM168B FAM174C FAM193A FAM199X FAM20B FAM219A FAM219B FAM222A FAM222B FAM53C FAM81A FAM91A1 FANCA FAP FASN FASTKD2 FBLIM1 FBLN2 FBRS FBXL16 FBXO17 FBXO21 FBXO28 FBXO34 FBXW4 FCAR FCGRT FCHSD2 FCMR FDCSP FEM1A FERMT1 FERRY3 FGA FGF9 FGFR3 FGFRL1 FHDC1 FIGNL1 FKBP10 FKBP5 FKRP FLRT3 FMNL2 FNBP1 FNBP1L FNIP1 FNTB FOSB FOSL1 FOXJ2 FOXK1 FOXN3 FOXQ1 FRAT1 FRAT2 FSD1L FSTL3 FUBP1 FURIN FUS FUT2 FUT4 FXN FXYD5 FXYD6 FYCO1 FZD4 FZD5 FZD9 G2E3 G3BP1 GAB3 GABARAPL1 GADD45B GADD45G GALE GALNT4 GALNT6 GAPT GAS2L1 GAS7 GATA2 GATAD2A GBA2 GBP4 GCC1 GCC2 GCDH GCLM GCNT2 GCSH GDAP2 GDPD1 GDPD5 GEMIN8 GET4 GFRA1 GGT6 GHR GIGYF2 GIMAP4 GINS4 GIT1 GJA1 GJC2 GK5 GLCE GLDN GLE1 GLG1 GLUD2 GM2A GNA15 GNAO1 GNB4 GNE GNG2 GNG4 GNG7 GNPDA1 GNS GOLGA3 GOLT1A GORASP2 GPA33 GPAM GPAT4 GPC5 GPCPD1 GPD1L GPER1 GPI GPIHBP1 GPN1 GPR180 GPR68 GPSM1 GPT2 GPX1 GRAMD1A GRAMD2A GRAMD2B GRAMD4 GRAP GRB10 GRB2 GREM2 GRHL2 GRIN1 GRINA GRK6 GRM8 GRPEL2 GRWD1 GSG1L GSPT1 GTF2E1 GTPBP3 GUCD1 GXYLT1 GZMB H1-0 H2AX H3-3B H6PD HAGHL HAND2 HAPLN3 HAS2 HAS3 HAUS4 HDAC2 HDAC8 HDDC3 HDGF HEATR1 HEATR5B HEG1 HELLS HELZ2 HEMK1 HERC3 HES6 HIC2 HIP1R HIPK2 HIVEP2 HM13 HMGB3 HMGXB3 HNF1B HNF4G HNRNPA1 HNRNPA3 HNRNPC HNRNPF HNRNPR HNRNPU HOXA10 HOXB13 HOXB5 HOXB8 HOXB9 HPCAL1 HR HRH1 HS2ST1 HSD3B7 HSPA8 HSPB6 HSPB7 HSPG2 HSPH1 HYAL3 HYOU1 IBA57 ICMT IDH1 IER3 IER5L IFNAR2 IFNLR1 IFT56 IFT74 IGF1 IGF1R IGF2BP3 IGF2R IGSF3 IGSF9B IL15RA IL1A IL1RAPL1 IMP4 INHBB INKA2 INMT INPP5B INTS15 INTS2 INTS9 IPO11 IPO9 IPPK IQSEC1 IRAG1 IRAK1 IRAK2 IRF2BP2 IRF4 IRS1 IRS2 IRX3 ISG20L2 ITGA2 ITGA3 ITGB3 ITGB5 ITIH5 ITM2C ITPKB ITPR1 IVD IYD JADE2 JADE3 JAG1 JAG2 JAKMIP3 JMJD4 JPH1 JUP KANK1 KAT2A KATNB1 KBTBD2 KBTBD6 KCND1 KCNIP3 KCNJ14 KCNK3 KCNK6 KCNMA1 KCNQ1 KCTD12 KCTD14 KCTD15 KCTD2 KCTD5 KDELR2 KDM3A KDM4C KHNYN KIAA0513 KIAA0930 KIAA1143 KICS2 KIF13B KIF14 KIF21B KIF23 KIF24 KIF2A KIF3B KIF6 KIR2DL3 KIT KLC2 KLF12 KLF2 KLF3 KLHDC10 KLHL17 KLHL18 KLHL25 KLHL26 KLHL6 KLK15 KLRD1 KMT5A KNSTRN KPNA1 KPNA6 KREMEN1 KRT80 KTI12 KXD1 L2HGDH LAMC2 LAMP1 LAPTM4B LARGE1 LARP1 LARP4 LARP4B LARS2 LCP1 LDB3 LDLR LDLRAD3 LDLRAP1 LGI2 LHFPL2 LHPP LIF LIMCH1 LIMK1 LIMS2 LIPG LLGL2 LMBR1 LMNB2 LMO2 LMOD3 LMTK1 LMTK3 LOX LPAR1 LPCAT1 LPGAT1 LPIN2 LPP LRATD1 LRATD2 LRG1 LRP4 LRP6 LRRC14 LRRC20 LRRC32 LRRC59 LRRC75A LRRC8A LRRC8D LRRC8E LRRFIP1 LRRK1 LSM12 LSM14B LTB4R LUZP1 LYN LYPD1 LYPD5 LYRM4 LYRM9 LZTR1 LZTS1 MAB21L3 MACROH2A1 MAFG MAGI1 MALT1 MAML1 MAN1A2 MAN1B1 MANBAL MAP2K4 MAP3K1 MAP3K11 MAP3K3 MAP3K5 MAP4K3 MAP7 MAPK10 MAPK1IP1L MAPK8IP3 MAPKAP1 MAPKAPK2 MAPKAPK3 MARCKS MARVELD3 MAST3 MAT2B MATN2 MAU2 MBD1 MBD3 MBD6 MBIP MBNL1 MBOAT1 MBOAT2 MBP MC1R MCM10 MCPH1 MCTS1 MDM4 ME1 MEAF6 MECOM MECP2 MED19 MED20 MED26 MED28 MEF2D MEST METTL1 METTL15 METTL16 METTL21A MEX3C MEX3D MFN2 MFSD12 MGAT3 MGAT4A MGLL MGRN1 MIDEAS MIEF1 MIER1 MIER2 MIER3 MIGA1 MIMS2 MINDY4 MISP MKNK2 MLEC MLKL MLST8 MLXIPL MMACHC MMGT1 MMP11 MMP14 MMP25 MN1 MOAP1 MOB3A MOB3C MON2 MORF4L2 MPZL1 MPZL2 MRAS MRGBP MRI1 MRM1 MRPL30 MRPL4 MRPS27 MRTFA MS4A1 MSANTD4 MSC MSI2 MSRB3 MSX1 MTA1 MTDH MTHFR MTHFSD MTMR12 MTMR9 MTRFR MTURN MXD1 MXD4 MXI1 MXRA5 MYB MYCBP MYCN MYH11 MYO10 MYO19 MYO1C MYO5C MYO6 MYO9A MYOM3 MYRF MYRIP MZT1 N4BP1 NAA15 NAA30 NAA40 NABP2 NAMPT NAP1L1 NAP1L3 NARS1 NAT10 NAT9 NAV3 NBEA NCAM1 NCAN NCK2 NCKAP5L NCKIPSD NCOA1 NCOA7 NDE1 NDFIP2 NDP NDRG4 NEBL NECAB3 NEDD4L NEK6 NELFA NELFB NEO1 NF2 NFAT5 NFE2L1 NFIB NFKBIB NFXL1 NFYC NGF NHLRC4 NIBAN2 NIPAL2 NIPAL3 NIPSNAP1 NKD1 NKRF NKX2-3 NLE1 NLGN2 NMD3 NMT1 NNT NOL12 NOL3 NOMO1 NOMO2 NPC1 NPHP3 NPLOC4 NPRL3 NPTX1 NPTX2 NR2C1 NR2C2 NR2E3 NR5A2 NRBP2 NRDC NSMF NSUN2 NSUN4 NTAQ1 NTHL1 NTN1 NUBP2 NUDCD3 NUDT16 NUDT4 NUP35 NUP50 NUP62 NXF1 NXT2 OAS3 OBI1 OGDH OGFOD1 OGFR OPRL1 ORAI1 ORC2 OSBP2 OSBPL3 OSCAR OSR1 OSR2 OTUB2 OTUD3 OTUD4 OTUD5 OTULINL OVOL2 OXNAD1 P2RY8 P3H4 P4HB PA2G4 PACS2 PACSIN1 PAFAH1B1 PAG1 PAGR1 PAK4 PAK6 PALM PAN3 PAQR4 PAQR5 PARD6G PARG PATL1 PAWR PAX7 PBX1 PCBD2 PCBP3 PCDHGB4 PCGF2 PCSK1 PDCD4 PDCD6 PDCL PDE4D PDGFRB PDIA6 PDK2 PDLIM5 PDPK1 PDPR PDRG1 PDSS1 PDXK PEDS1 PEDS1-UBE2V1 PER1 PER2 PERP PEX13 PEX19 PEX5 PFAS PFKFB3 PFKFB4 PGAP1 PGAP3 PGD PGM2L1 PGM3 PGM5 PGPEP1 PHAF1 PHC2 PHC3 PHETA1 PHF19 PHKA1 PHLDA1 PHLDB2 PHLPP2 PHRF1 PHTF1 PHYHIP PI4K2B PIGM PIGQ PIGS PIK3IP1 PIK3R2 PIP5K1C PITX1 PJA2 PKDCC PKNOX2 PLA2G15 PLAAT3 PLAG1 PLAGL2 PLCH1 PLCL2 PLCXD1 PLEKHA1 PLEKHA2 PLEKHA6 PLEKHN1 PLEKHS1 PLOD3 PLXNA1 PLXNA3 PMAIP1 PML PMM2 PMPCA PNMA3 PNRC2 POC1B PODN PODXL POF1B POFUT1 POGK POLD3 POLE POLM POLR1D POLR3D POMGNT1 POP4 PPARA PPM1F PPM1H PPP1R12B PPP1R12C PPP1R13L PPP1R2 PPP1R8 PPP2R1B PPP2R5D PPP3R1 PPP6R2 PPP6R3 PPTC7 PRELID3A PRICKLE4 PRKAB2 PRKAR1B PRKCA PRKCB PRKCE PRKX PRLR PRNP PROM2 PRORP PROSER1 PROSER2 PRPF19 PRPF38B PRPF40B PRPH2 PRRG1 PSAT1 PSG1 PSMD3 PSMD7 PSME3 PSRC1 PTAFR PTBP1 PTBP3 PTCD1 PTDSS1 PTDSS2 PTGES PTGFRN PTGIS PTGR3 PTK2B PTK7 PTP4A3 PTPN1 PTPN13 PTPN3 PTPRD PTPRF PTPRN2 PUS3 PUS7 PUS7L PVR PWWP2B PYCR1 PYGO2 PYHIN1 PYM1 QSOX2 QTRT2 R3HDM1 R3HDM4 RAB11FIP1 RAB11FIP3 RAB11FIP4 RAB11FIP5 RAB15 RAB21 RAB37 RAB3GAP1 RAB3IP RAB40C RAB4B RAB5B RAB6B RAB7B RABEP1 RABL2B RABL6 RAC1 RAD23A RAD23B RAI1 RALGAPB RALGPS1 RANBP10 RANBP3 RANGAP1 RAP1A RAP1GAP2 RAP2A RAPGEF3 RAPH1 RASGRP1 RASSF1 RASSF2 RASSF6 RASSF7 RAVER1 RBBP5 RBL1 RBM14 RBM15B RBM34 RBM38 RBPMS2 RCC2 RCOR2 RDH10 RECK RECQL5 REEP1 REEP6 RER1 RERE RET REXO4 RFFL RFLNA RFLNB RFWD3 RFX7 RGL1 RGMA RGS11 RGS16 RHBDD1 RHBDF1 RHBDF2 RHBDL3 RHOJ RHPN1 RIF1 RIMS3 RINL RIOK3 RIPK4 RIT1 RNF10 RNF114 RNF135 RNF144B RNF150 RNF169 RNF170 RNF185 RNF187 RNF215 RNF24 RNF39 RNF43 RNF44 RNF5 RNMT RPAIN RPIA RPL22 RPL23A RPL30 RPP25 RPRML RPS24 RPS6KA2 RPS6KA4 RPUSD1 RPUSD4 RRP1B RSL1D1 RSPH3 RTCA RTKN RTL10 RTN4R RUBCNL RUNDC1 RUNX1 RXRA RXRB S100A3 S100P S1PR3 SACK1H SACS SAMD4A SAMD4B SAMD5 SAPCD2 SAR1A SARM1 SAYSD1 SBF2 SBNO2 SBSPON SCAMP3 SCARA5 SCARB1 SCARF2 SCD SCLY SCNN1D SCRG1 SDE2 SDHAF4 SDK2 SEC14L1 SEC23IP SEC61A1 SECISBP2 SELENOI SELENON SEMA3F SEMA4F SEMA4G SEMA5A SEMA6A SEMA6B SENP5 SERP1 SERPINB5 SERPINE1 SERPINF2 SERPINH1 SERTAD2 SET SETBP1 SFRP1 SFT2D3 SFXN5 SGK1 SGPL1 SGSM1 SGSM2 SGTA SH2B1 SH3BP4 SH3GL1 SH3PXD2A SH3PXD2B SHB SHC2 SHISA5 SHISAL1 SHROOM4 SIDT2 SIK2 SIRPA SIRT5 SIX4 SKA1 SKI SKP1 SLC11A1 SLC11A2 SLC12A2 SLC12A5 SLC12A9 SLC16A3 SLC16A9 SLC17A9 SLC18A1 SLC19A1 SLC1A4 SLC22A15 SLC22A23 SLC22A3 SLC24A1 SLC25A10 SLC25A15 SLC25A19 SLC25A22 SLC25A29 SLC25A34 SLC25A39 SLC26A2 SLC29A1 SLC29A2 SLC29A4 SLC2A1 SLC31A1 SLC35A2 SLC35B2 SLC35D2 SLC35D4 SLC35E4 SLC35F5 SLC35F6 SLC38A12 SLC38A7 SLC39A1 SLC39A10 SLC39A13 SLC39A9 SLC43A2 SLC45A4 SLC46A1 SLC48A1 SLC4A4 SLC4A8 SLC52A3 SLC6A1 SLC6A20 SLC71A2 SLC7A1 SLC7A5 SLC7A6 SLC7A8 SLC8A2 SLC9A1 SLC9A2 SLCO4A1 SLIRP SLX4 SMARCA4 SMARCAD1 SMARCC1 SMARCD2 SMC1A SMCHD1 SMG5 SMIM8 SMOX SMPD3 SMS SMURF1 SMYD5 SNAP29 SNAP47 SNAP91 SNAPC1 SNPH SNTB1 SNTB2 SNX12 SNX29 SNX33 SNX5 SOCS1 SOD3 SORCS2 SORD SOX11 SOX4 SOX8 SOX9 SP100 SPAST SPATA13 SPATA18 SPATA2L SPATS2 SPECC1L SPIN3 SPN SPON2 SPRED2 SPRING1 SPRY1 SPTBN2 SPTLC2 SRC SRD5A1 SREBF2 SRFBP1 SRGAP1 SRGAP2 SRL SRP72 SRPK1 SRRM1 SRSF10 SRXN1 SSH1 SSH2 SSR1 ST3GAL1 ST3GAL2 ST3GAL4 ST6GALNAC6 ST7 ST7L ST8SIA1 STAM STAMBP STAT3 STAT5B STAU1 STC1 STC2 STEAP3 STK35 STK40 STOX1 STRADB STRN4 STX17 STX18 STX1A STX3 STX6 STXBP4 SULF2 SUMO2 SUN2 SUPT16H SUPT3H SURF4 SURF6 SUV39H1 SYNCRIP SYNDIG1 SYNGR1 SYNJ2 SYNJ2BP SYNM SYNPO2 SYNRG SYP SYT11 SYT15 TAB3 TAF5L TAF8 TAGAP TAOK1 TARBP1 TARBP2 TASP1 TBC1D10B TBC1D14 TBC1D16 TBC1D22B TBC1D24 TBC1D25 TBC1D2B TBC1D5 TBC1D9B TBL1X TBL1XR1 TBL2 TBX3 TBXAS1 TCAIM TCEANC2 TCF20 TCF3 TCF7L1 TCHP TCL1B TEAD3 TEF TEX261 TFAP4 TFCP2 TFDP1 TFRC TGDS TGFBR2 TGM2 TGM3 THEM6 THY1 TICRR TIGAR TIMM22 TIMM44 TIPE1 TJP2 TK2 TKT TLCD1 TLCD3A TLN2 TLNRD1 TLR6 TM9SF4 TMC7 TMCO6 TMED1 TMED9 TMEM106C TMEM108 TMEM127 TMEM150A TMEM151B TMEM181 TMEM184A TMEM184B TMEM201 TMEM231 TMEM237 TMEM248 TMEM260 TMEM33 TMEM39A TMEM41A TMEM50B TMEM63A TMEM79 TMEM87B TMEM9 TMEM97 TMF1 TMOD1 TMPRSS2 TMPRSS3 TMT1A TMT1B TMTC1 TNFAIP1 TNFRSF11B TNFRSF12A TNFRSF18 TNIP2 TNK2 TNPO2 TNRC6B TOB2 TOLLIP TOMM20 TOMM34 TOMM40 TOP1 TOX2 TP53 TP53BP1 TP53INP2 TPD52L2 TPM3 TPPP TPRG1L TRAF2 TRAF7 TRAK2 TRANK1 TRAPPC1 TRAPPC11 TRAPPC8 TRAPPC9 TREML2 TRIB3 TRIM11 TRIM2 TRIM26 TRIM29 TRIM32 TRIM56 TRIM65 TRIM68 TRIM7 TRMT2B TRMT61A TRNT1 TRPC4AP TRPM2 TRRAP TSC22D3 TSEN2 TSHZ1 TSKU TSPAN18 TSPAN5 TSPAN6 TSPAN9 TTC14 TTC7A TTL TTLL4 TTPAL TTYH2 TTYH3 TUB TUBB TUFT1 TULP4 TUT7 TVP23B TXLNA TXNDC5 TXNL4B TXNRD1 TYRO3 TYW1 U2SURP UACA UAP1L1 UBA6 UBALD1 UBALD2 UBE2D3 UBE2D4 UBE2G2 UBE2J1 UBE2O UBE2Q1 UBE2V1 UBE3C UBFD1 UBIAD1 UBN2 UBQLN4 UBTD1 UBXN4 UCP3 UGGT1 UHMK1 UNC13A UNC13D UNC5B UPF1 UPF3B USP25 USP37 USP46 USP54 USP6NL UTP15 UTRN UTS2B VAMP1 VASH1 VCF2 VEGFA VGF VGLL3 VGLL4 VIPR1 VIPR2 VKORC1L1 VMA21 VOPP1 VPS26B VPS35 VPS39 VPS4B VSIG8 VSIR VSNL1 WASL WBP11 WBP1L WBP2 WDFY1 WDR18 WDR37 WDR7 WNT5A WRAP73 WSCD1 WWC1 WWP2 XIAP XKR4 XPO4 XPO5 XPO7 XPR1 XRCC3 XRCC6 XXYLT1 XYLB XYLT1 YAP1 YEATS2 YES1 YIF1B YIPF4 YPEL1 YTHDC1 YTHDF1 YTHDF2 YWHAE YWHAG ZBED4 ZBTB2 ZBTB3 ZBTB33 ZBTB34 ZBTB39 ZBTB40 ZBTB41 ZBTB44 ZBTB45 ZBTB47 ZBTB5 ZBTB9 ZC3H12A ZC3H12B ZC3H15 ZC3H18 ZC3H3 ZC3H4 ZC3H7A ZCCHC14 ZCCHC24 ZDHHC7 ZDHHC8 ZEB2 ZER1 ZFAND3 ZFHX3 ZFP14 ZFP36L1 ZFTA ZFTRAF1 ZFX ZFYVE21 ZFYVE27 ZMIZ1 ZMIZ2 ZMYM2 ZMYM5 ZNF135 ZNF142 ZNF148 ZNF197 ZNF2 ZNF200 ZNF202 ZNF212 ZNF250 ZNF260 ZNF264 ZNF268 ZNF276 ZNF277 ZNF280B ZNF280D ZNF282 ZNF311 ZNF317 ZNF320 ZNF322 ZNF343 ZNF362 ZNF385A ZNF395 ZNF417 ZNF439 ZNF468 ZNF471 ZNF473 ZNF514 ZNF526 ZNF577 ZNF587 ZNF607 ZNF609 ZNF621 ZNF623 ZNF629 ZNF662 ZNF664 ZNF680 ZNF696 ZNF707 ZNF74 ZNF740 ZNF746 ZNF763 ZNF766 ZNF770 ZNF784 ZNF785 ZNF792 ZNF805 ZNF831 ZNF91 ZNFX1 ZNRF3 ZSCAN12 ZSWIM1 ZSWIM4 ZXDB ZYG11B

Column: pone.0045105.s013.xlsx-Magia_miR_GE_Exiqon-Gene_Symbol
Caption: Anti-correlated miRNA targets (R<−0.4) identified using the MAGIA tool for each of the 4 miRNA platforms and for qRT-PCR data.(XLSX)  Click here for additional data file
Genes (212): ABLIM1 ACBD7 ADAR ADM2 AEN AFF3 ALDH4A1 AMMECR1 AMMECR1L ARB2A ARFGEF3 ARHGEF18 ARHGEF39 ASRGL1 ATG7 BAIAP2L1 BCAT1 BCL2L1 BFAR C1QTNF6 CBL CBX2 CCDC137 CCND1 CCNL2 CDK6 CELSR3 CEMIP CFAP74 CHORDC1 CHST6 CLDN2 CLIC5 CRAMP1 CRKL CRTC1 CSNK1G2 CYB561 DCAF1 DCAF12 DCP1A DNAJC14 DNAJC5 DOK7 DUSP18 E2F3 EEF2KMT EIF1AX ELL ELL2 ELP4 EMILIN2 EXOC2 EXOSC4 FOXK1 FOXN3 GALNT6 GART GATAD2A GCC2 GLE1 GNAI3 GOLT1A GPT2 GRHL2 GSG1L GXYLT1 GZMB HAS3 HDGF HELZ2 HMGB3 HNRNPA3 HOXB8 IBA57 IGF2R IL1RN IPO9 ITGA2 IYD JADE3 JMJD4 KBTBD6 KCNK6 KCTD14 KHNYN KIAA0513 KIF21B KIF24 KIF3B LARP4B LMNB2 LPCAT1 LPGAT1 LRATD1 LRRC14 MAFG MCTS1 MED19 MIEF1 MIMS2 MOCS1 MRPL58 MXD4 MYEOV MYRIP NADK2 NDE1 NLN NR2C2 NUP160 NUP62 OAS3 ORAI1 OTUB2 OTULIN OTULINL PA2G4 PAGR1 PAQR4 PDXK PHACTR4 PHLPP2 PITX1 PLAGL2 PLXNA1 PMM2 POLE PPM1H PPP1R16B PRKCA PRKCB PRLR PTDSS1 PTPRE QSOX2 RAB40C RALGAPB RASSF2 RBM14 RCC2 REEP6 RER1 RIC8B RIMS3 RIT1 RNF138 RNF44 RNFT2 RPL18 RPL23A RPUSD1 RRP1B RTL10 RXRA SELL SEMA6A SENP5 SERPINB8 SH3BGRL2 SH3PXD2B SLC2A1 SLC39A9 SLC46A1 SLC6A20 SLC7A1 SLC7A6 SMG5 SPAG1 SPATS2 SPRING1 SPTLC2 SRSF1 ST3GAL1 STAT3 STOX1 STRBP SUV39H1 TBC1D14 TBC1D16 TBL1XR1 TBX3 TBXAS1 THEM6 TMEM100 TMEM184B TMEM201 TMEM248 TMEM63A TNFAIP1 TNFRSF11B TRAM2 TRIM2 TTC7A TULP4 TXNRD1 VOPP1 WDR5B XPO4 XPO5 XYLB ZBTB33 ZC3H15 ZC3H4 ZNF250 ZNF260 ZNF280D ZNF480 ZNF621 ZNF703 ZNF74 ZSCAN12

Column: pone.0045105.s013.xlsx-Magia_miR_GE_Miltenyi-Gene_Symbol
Caption: Anti-correlated miRNA targets (R<−0.4) identified using the MAGIA tool for each of the 4 miRNA platforms and for qRT-PCR data.(XLSX)  Click here for additional data file
Genes (919): ABCB8 ABCC1 ABCF1 ABCG1 ABCG4 ABHD12 ABHD14B ABHD17B ABLIM1 ABT1 ACBD3 ACSS1 ACTL10 ACTN4 ACTR5 ACVRL1 ADA2 ADAMTSL3 ADAR ADARB1 ADAT1 ADCY6 ADCY9 ADI1 ADRA2B AGK AHCY AIRIM AKIRIN2 AKNA ALKBH4 ALKBH6 AMACR AMER1 AMMECR1 AMMECR1L ANAPC11 ANAPC7 ANKRD54 AP2A2 AP3M2 AP3S2 APMAP AQP1 ARHGEF11 ARID2 ARID3B ARK2C ARL3 ARMH3 ARRB1 ASAP3 ASCL2 ASRGL1 ATAT1 ATG7 ATOSB ATP2A3 ATP2C1 ATP6V0A1 ATP6V1B1 ATRN AUNIP AUTS2 AXIN2 B3GALT5 B3GNT6 B4GALT5 BAIAP2 BAZ1B BCAT2 BCL2L13 BIN3 BNC2 BOK BORCS6 BRCA1 C12orf76 C1orf115 C1orf21 C2 C21orf58 C3orf70 C5orf22 C8orf33 CA12 CACFD1 CACNA1H CACNA2D4 CALM1 CALM3 CALML4 CAMK2B CAPN5 CAPNS1 CARHSP1 CASP6 CASQ2 CASZ1 CBFA2T2 CBFB CBX6 CBX7 CCDC125 CCDC34 CCDC9B CCL21 CCM2L CCNE1 CCNF CCPG1 CD209 CD6 CDC25B CDC42BPA CDC42EP1 CDC42EP4 CDIP1 CDK18 CDKN2B CEACAM6 CEBPA CELF2 CEMIP CEMIP2 CEP104 CEP135 CEP20 CEP41 CHAF1A CHD6 CHEK1 CHFR CHMP1A CHMP7 CIAO3 CIAPIN1 CIB2 CISD2 CISH CLCC1 CLCN6 CLDN1 CLDN5 CLIP2 CLMN CMBL CNDP2 CNEP1R1 CNNM2 CNNM4 COG5 COL6A2 CPSF6 CRACR2B CRAMP1 CRLS1 CRY2 CSNK1D CSNK1E CTBP1 CTCF CTDSPL CTIF CTSD CUL4A CXCL12 CXCL14 CXCL9 CYB561 CYB561A3 CYP27B1 CYTH1 CYTH3 CYTH4 DAAM2 DAPK3 DAZAP2 DCAF1 DCAF12 DCAF16 DCLK2 DCUN1D5 DDX21 DDX49 DEDD2 DEGS2 DENND2B DENND3 DES DESI2 DGAT1 DGCR2 DHDDS DIDO1 DLG3 DLG4 DMBT1 DNAAF9 DNAJC5 DNAL1 DNM2 DNPEP DPF2 DPY19L4 DTD2 DTX2 DTX3 DUSP3 DUSP8 E2F3 E2F7 EAF1 ECSIT EDAR EEF2KMT EEIG1 EHF EI24 EIF4A1 EIF4EBP1 EIF4EBP2 EIF6 ELF4 ELL2 ELMOD3 ELP5 EMID1 EMILIN1 ENAH ENC1 ENTPD6 ENTPD8 EPB41L3 EPB41L5 EPHB3 EPHB4 ERAP2 ERC1 ERGIC1 ESPN ESYT2 ETS2 EVI5L EVL EXOC3 EXOC4 F13A1 F3 FAM107A FAM117B FAM163A FAM167A FAM168B FAM193A FAM199X FAM234A FAM241B FAM3A FASN FASTKD2 FAT1 FAXDC2 FBLN1 FBN2 FBXO28 FBXO31 FBXW4 FBXW5 FERMT1 FGFRL1 FHIP2B FKBP5 FNBP1 FOSB FOXP4 FOXQ1 FUT2 FXN FXYD6 GADD45B GAPT GAS7 GATA2 GBP4 GCC1 GCNT2 GEMIN8 GFRA1 GFRA2 GFUS GGCX GGT6 GID8 GJD3 GLCE GLTP GMDS GNAO1 GNG7 GNPNAT1 GOLGA3 GORASP1 GPC4 GPER1 GPI GPM6B GPRIN2 GPT2 GRAMD1A GRAMD4 GRB2 GRHL2 GRIPAP1 GSG1L GSPT1 GTF2I GTF3C1 GTF3C2 GTPBP1 GUCD1 GUF1 GYS1 H1-10 HCST HDAC2 HES6 HGSNAT HILPDA HINFP HKDC1 HMGB3 HNRNPA2B1 HNRNPA3 HOXA10 HOXB13 HROB HSF2BP HSP90B1 HSPB6 IBA57 IDH3A IGF2R IGSF9B IL10RA IL13RA1 IL17RC ILRUN INTS2 IPO9 IQSEC2 IRAK2 IRF2BP1 ISLR ISYNA1 ITFG2 ITGA2 ITGA3 ITGA9 ITGAL ITM2C ITPKC ITPR1 JAKMIP3 JARID2 JPT1 JUND KANK2 KCNK17 KCNK3 KCNK5 KCNK6 KCNMA1 KCNN4 KCTD12 KCTD2 KDELR1 KDM5A KEAP1 KIAA0513 KIF13B KIF14 KIF16B KIF1B KIF21B KIF24 KIF2C KIF3B KLHL12 KLHL21 KLHL25 KLHL6 KPNA6 LAMC3 LAMP1 LAMP2 LAMP5 LAPTM4B LARP1B LARP4 LARP4B LARS2 LDB3 LDLRAD3 LDOC1 LENG8 LEPROT LIME1 LIMS2 LIPG LRATD1 LRATD2 LRBA LRG1 LRP11 LRP4 LRRC14 LRRC56 LRRC57 LRRK1 LSM5 LYPD1 LYRM4 MAEA MAGI1 MAK16 MALL MAML1 MAP3K14 MAP3K3 MAP3K9 MAPK13 MAPK3 MAPK8IP3 MBOAT1 MBP MBTPS2 MCM2 MCTS1 MDGA1 MDN1 MED1 MED20 MED29 MEF2D MEST MET METAP1 METTL13 METTL2A MEX3D MFAP3 MFN2 MGLL MIDEAS MIDN MIGA2 MIMS2 MINDY4 MKNK2 MKRN2 MMAB MMP15 MNT MOCS3 MRM2 MRPL12 MRPL30 MRPS10 MRPS27 MSX1 MTURN MUL1 MXD4 MYADM MYCN MYL9 MYO1A MYO1C MYO1D MYO9B NAA30 NAA50 NAA60 NAALADL1 NADK NAPA NAPB NAXD NBL1 NCAPD3 NCOA5 NCOA7 NDRG4 NEDD4L NELFA NEO1 NFASC NFE2L1 NFIX NFKBIE NFRKB NGDN NIBAN1 NIP7 NIPAL3 NKD1 NKX2-2 NLE1 NLGN2 NOMO2 NPNT NPTX1 NR2C2 NRXN2 NSUN7 NTN1 NUBP2 NUDT16 NUDT21 NUP43 NUP62 NXT2 OLFML2A OR51E1 ORMDL3 OSBPL7 OSR1 OTUB2 P2RX1 P2RX4 P2RX7 PACSIN1 PAFAH1B1 PAFAH2 PAGR1 PALM PARG PARM1 PARN PARVG PATL1 PBXIP1 PCDHGB6 PCMTD2 PDE2A PDE4C PDIA4 PDIA6 PDK2 PDK3 PDPR PDZK1IP1 PER3 PERP PFAS PFN1 PGAM5 PGAP1 PGAP6 PGD PGPEP1 PHACTR4 PHC3 PHF13 PHLDB1 PIK3CD PIN1 PIP4K2B PIP5K1C PITX2 PIWIL2 PKD1 PKNOX2 PLAGL2 PLCD3 PLCG1 PLEC PLEKHG4 PLEKHM2 PLEKHS1 PLPP2 PLPPR2 PLXNB2 PML PNMA3 POC1A POFUT1 POLE3 POLR2D POR POTEM PPAT PPFIA1 PPM1H PPP1R11 PPP1R12C PPP1R14C PPP1R16B PPP2R5D PRDM2 PRDM4 PRKCA PRLR PRRT2 PSMA6 PTBP3 PTCD1 PTGER2 PTGIS PTK2B PTMA PTMS PTTG1IP PUM1 PUS7 PYGB PYY QTRT2 RAB20 RAB29 RAB37 RAB40C RAB5IF RAB6B RAB7B RAB8A RANBP10 RAP2A RAPH1 RARA RASAL1 RASL12 RBBP5 RBL1 RBM34 RBM38 RBM48 RBPMS2 RCC1L RCC2 RCOR2 RDH10 RECQL5 RER1 RERE RFLNA RFX2 RGMA RHOB RIMS3 RMI2 RMND1 RNASEK RNF114 RNF170 RNF185 RNF187 RNF39 RNF4 RNF43 RNFT2 RPS5 RPS6KA2 RPUSD4 RTCA RTEL1 RTL10 RTN3 RUNX1 RUNX3 RXRA S100A3 SAP30BP SARS2 SAYSD1 SCARA3 SDE2 SDF4 SEH1L SEL1L3 SEMA4G SEMA6A SERF2 SESN1 SESN2 SET SF3B3 SFRP1 SFT2D3 SFXN5 SGO2 SGSH SGSM2 SH3BP4 SH3BP5L SHISAL1 SHLD1 SHROOM2 SIDT2 SIGLEC12 SIRPA SKA1 SKI SLC12A2 SLC12A9 SLC13A3 SLC22A23 SLC22A3 SLC24A1 SLC25A19 SLC25A26 SLC25A34 SLC26A2 SLC29A4 SLC30A5 SLC35A4 SLC35B2 SLC36A1 SLC39A10 SLC43A2 SLC44A2 SLC5A6 SLC7A2 SLC7A6 SLC8A2 SLC9A1 SLCO2B1 SLCO4A1 SMARCAD1 SMARCC1 SMARCD2 SMC1A SMG5 SMG9 SMOX SMPD3 SNRNP48 SNRPB SNTA1 SNURF SNX10 SNX11 SORBS3 SORCS1 SORT1 SOX11 SOX4 SOX9 SPAST SPATA2L SPATS2 SPIN3 SPOP SPRED2 SPRY1 SPSB1 SPTAN1 SRC SRPK1 SS18L1 ST7 STARD3 STAT1 STAT3 STAU1 STAU2 STIM1 STK35 STK38 STK40 STX18 STXBP4 SUN2 SUV39H1 SV2B SYNCRIP SYNGR1 SYNJ2 SYNJ2BP SYNPO2 TAF1L TAF4 TAX1BP3 TBC1D14 TBC1D22B TBCCD1 TBL1XR1 TCHP TCN2 TEDC1 TEF TELO2 TENT5B TENT5C TEX11 TFAP4 TFF1 TGM2 TGS1 THEM4 THEM6 THNSL1 THNSL2 THRAP3 TIMELESS TLE3 TLK2 TMED1 TMED2 TMEM108 TMEM119 TMEM127 TMEM129 TMEM209 TMEM237 TMEM248 TMEM250 TMEM259 TMEM260 TMEM33 TMEM47 TMEM63A TMEM94 TMTC4 TNFRSF21 TNIP2 TOLLIP TOMM20 TOMM40L TOX2 TP53INP2 TPRG1L TPX2 TRANK1 TRAPPC1 TRIM29 TRIM56 TRIP13 TRRAP TRUB2 TSEN2 TSPAN14 TSPAN7 TTF2 TTI1 TTPAL TTYH2 TUBGCP4 TUFT1 TULP4 TXNDC16 TYW1 U2SURP UBAC2 UBE2G2 UBE4B UBIAD1 UNC119 USP2 USP20 UTP15 VAMP2 VAV3 VCF2 VHL VIPR2 VPS37B VPS9D1 VRK1 VSIR VTA1 VWA5A WASF2 WBP2 WDR77 WNT5A WWP2 XBP1 XPNPEP2 XPNPEP3 XPO7 YES1 YTHDF1 YWHAB YWHAG ZBTB33 ZBTB45 ZBTB47 ZBTB7B ZC3H12A ZER1 ZFAND3 ZFHX3 ZFX ZMIZ1 ZMPSTE24 ZNF200 ZNF250 ZNF260 ZNF318 ZNF320 ZNF417 ZNF436 ZNF468 ZNF480 ZNF623 ZNF627 ZNF652 ZNF672 ZNF703 ZNF740 ZNF746 ZNF777 ZNF787 ZNRF3 ZSCAN12 ZSWIM1 ZWINT

Column: pone.0045105.s013.xlsx-Magia_miR_qRT_PCR_GE-Gene_Symbol
Caption: Anti-correlated miRNA targets (R<−0.4) identified using the MAGIA tool for each of the 4 miRNA platforms and for qRT-PCR data.(XLSX)  Click here for additional data file
Genes (621): ABCE1 ABHD15 ABHD17B ABHD2 ABI2 ABRACL ACP3 ADAP1 ADAR ADD3 ADGRB3 ADGRG1 ADGRL2 ADM2 ADORA1 AEN AGFG1 AGMAT AHR AK3 ALDH4A1 ALK ALS2 AMER1 AMMECR1 AMPH ANGPT2 ANXA11 ANXA4 AP3M2 APOL6 ARB2A ARHGAP18 ARHGAP26 ARL5B ARMC5 ASF1A ASPRV1 ATG7 ATOH8 ATP10B ATP1A2 ATP2B4 ATP9A ATPAF1 B3GLCT B4GALNT1 BBC3 BCDIN3D BCL2 BCL2L1 BEND3 BFAR BNC2 BRMS1 C11orf58 C12orf76 C1QTNF6 C3orf38 CABLES1 CADM2 CAMK2N1 CAPRIN1 CARHSP1 CBL CBLN3 CBX6 CCDC120 CCDC137 CCDC93 CCND1 CCNF CCR7 CD69 CD99L2 CDK5R2 CDK6 CDT1 CEBPA CELF2 CELF6 CELSR3 CEMIP CEP104 CEP83 CFTR CGNL1 CHML CHORDC1 CHST10 CHSY1 CLDN1 CLDN2 CNDP2 CNOT6L CNPY4 COG5 COL13A1 COL5A2 COL5A3 CORIN CPD CPLX1 CPSF6 CRAMP1 CRB2 CREBL2 CREBZF CRNN CRTC1 CSNK1E CSRNP1 CSTPP1 CTDSP1 CTDSPL CTNND1 CTU1 CYB561 CYP20A1 DACH1 DACT1 DAGLA DCAF1 DCAF12 DCAF7 DDX21 DDX6 DENND6A DIAPH1 DIDO1 DIO3 DIP2A DIP2B DIXDC1 DLG3 DNAJA3 DNAJB12 DNAJB2 DNAJC16 DNAJC5 DNAL1 DOHH DOK7 DOT1L DPY19L4 DTNB DTX3L DYNC2LI1 E2F3 EBF1 EBF3 EFNA1 EIF1AD EIF2AK1 EIF4EBP2 ELAVL1 ELAVL2 EPAS1 EPB41L3 EPB41L4B EPHA4 EPHB2 EPHB3 ERBB3 ERBB4 ERLIN1 ERP27 ESCO2 ETS2 EVI5 EXOC4 EXOC5 EXOC8 EXOSC4 F11R F13A1 FAM110B FAM131A FAM135A FAM167A FAM221B FAM53A FASLG FASTKD2 FAT3 FBXO28 FBXO34 FBXO41 FGF9 FGFRL1 FHDC1 FIGNL1 FILIP1 FNBP1L FOXF2 FOXK1 FOXN3 FOXO1 FRAT2 FRMD4A FUS FYN FYTTD1 GALNT6 GATAD1 GATAD2A GATD1 GCLM GCNT1 GCSH GGA2 GID8 GINS4 GLCE GLG1 GLI3 GOLGA1 GOLGA6B GOLT1A GPAM GPAT4 GPR180 GPR26 GPRASP2 GPT2 GRAMD2B GRAP GRHL2 GSDMC GSG1L GSPT1 GTPBP3 GXYLT1 GZMB H2AX H6PD HCN1 HDGF HELZ2 HK2 HMGXB3 HNRNPA2B1 HNRNPR HSD3B7 HSPA2 HSPA8 HUNK IBA57 IFNLR1 IGDCC3 INA INHBB INTS7 IPO9 IPPK IQCE IRF2BP2 ITPR1 IYD JADE3 JAZF1 JMJD4 JPH1 KCNE3 KCTD14 KIAA0513 KIAA1549 KIF24 KIF3B KLHL18 KPNB1 KSR1 LARP1 LARP4 LARP4B LBX2 LCP1 LIF LIPG LMBR1 LMNB2 LMOD1 LPAR2 LPCAT1 LPGAT1 LRATD1 LRATD2 LRCH2 LRIG1 LRRC14 LRRC15 LRRC32 LSM14A LZTS1 M6PR MACIR MAFG MAML1 MAP3K3 MAPKAP1 MAPKAPK3 MARK4 MATN2 MBNL1 MCM10 MCTS1 MEF2D METTL15 METTL8 MIDEAS MIX23 MLEC MLLT3 MMACHC MOB3C MOGS MPZL1 MPZL2 MREG MRGBP MRPL42 MRPS30 MTDH MTSS1 MTURN MXD4 MYADM MYO1C MYO5C MYO6 N4BP1 NACC1 NAP1L3 NAT9 NCALD NCAM1 NDFIP2 NEK4 NEXMIF NHLRC3 NLN NMT2 NPTX2 NR2C2 NSG1 NUAK2 NUP160 NWD1 OAS3 OGA OGFOD1 OR2C1 ORAI2 ORC2 OTULIN OTULINL OXNAD1 PA2G4 PAGR1 PANK3 PAQR4 PARG PCED1A PDCD4 PDE4A PDE7B PDIA6 PDK2 PDXK PERP PFKFB4 PGAP1 PGBD5 PGD PGM3 PHC3 PHETA1 PHLDA1 PHLDB1 PHRF1 PID1 PIK3C2B PITX1 PLAAT3 PLAGL2 PLAU PLCXD3 PLXNA1 POP4 PPARA PPM1F PPM1H PPP1R12A PPP2R3A PRELID3A PRKCA PRKCE PROSER1 PRPF19 PSAT1 PSMD3 PSME4 PTBP3 PTDSS1 PTGR3 PTK7 PTPN3 PTPRD PYCR3 QSOX2 RAB11A RAB11FIP1 RAB11FIP4 RAB15 RAB34 RAB36 RAB3IP RAB6B RAB8B RABGAP1 RAC1 RALGAPB RALGPS2 RASA2 RAVER2 RBM14 RC3H1 RCC2 RDH12 RDX REEP1 REEP2 RER1 RGMA RGS16 RGS2 RIMS4 RIT1 RNF170 RNF44 RNF8 RPL23A RPS6KA2 RPUSD1 RRP1B RSU1 RTKN RTL10 S100A11 SACK1H SAMD4A SAMD5 SAPCD2 SCAMP3 SCARB1 SCML4 SDAD1 SDC2 SECISBP2L SELENOI SEMA5A SEMA6A SENP5 SERPINB8 SETD7 SGK3 SGPL1 SH3BGRL2 SH3PXD2B SHB SIRT5 SLC16A9 SLC22A5 SLC25A15 SLC25A22 SLC29A2 SLC2A1 SLC2A13 SLC35A2 SLC35E4 SLC39A10 SLC39A9 SLC40A1 SLC43A2 SLC44A2 SLC46A1 SLC5A5 SLC68A1 SLC6A6 SLC7A1 SLC7A11 SLC7A5 SLC7A6 SLC7A8 SLF2 SMARCC1 SMARCD2 SMG5 SMYD5 SNAP25 SNX29 SOX9 SPATA12 SPATS2 SPSB4 SRRM4 SRXN1 SSH1 ST3GAL2 STAM STK35 STRA6 STRBP SUN2 SURF6 SYNCRIP SYNJ2BP SYPL2 TACC1 TAPT1 TBC1D14 TBC1D22B TBC1D5 TBL1XR1 TBXAS1 TCF3 TENT5C TFRC THEM4 THEM6 TICRR TKT TLL1 TLR4 TM9SF4 TMED9 TMEM100 TMEM115 TMEM123 TMEM127 TMEM182 TMEM184B TMEM203 TMEM248 TMEM41B TMEM74 TMEM92 TMEM97 TMPRSS13 TNFAIP1 TNFRSF11B TNRC6A TNS1 TNS4 TOX TOX2 TPD52L2 TRAM2 TRAPPC10 TRAPPC11 TRAPPC8 TRIL TRIM2 TRIM37 TRIM65 TRIM67 TRIO TSC22D3 TSPAN6 TSPOAP1 TTC39C TTPAL TTYH3 TUFT1 TULP4 TUT4 TXNDC16 TXNRD1 U2SURP UBA6 UBALD2 UBE2L3 UBXN4 UGGT1 USP37 USP46 USP53 USP54 UXS1 VANGL1 VAT1L VCL VGLL3 VHL VOPP1 WARS2 WDR5B WIPF1 XKR4 XPO5 XPO7 XYLB YEATS2 YES1 YTHDF2 ZBTB10 ZBTB33 ZBTB40 ZC3H15 ZCCHC2 ZER1 ZMYM5 ZNF165 ZNF197 ZNF250 ZNF276 ZNF280D ZNF317 ZNF621 ZNF696 ZSCAN20
